Paper: PMC5732698
Gene lists read by software from the paper's tables and supplementary files (Rummagene). Names were converted to human gene symbols, whatever the organism studied; row order is not kept.

Column: oncotarget-08-102898-s003.xlsx-Sheet1-Entry_name
Caption: (WT vs WT-FGF) using the observed replicates for each phosphosite (Figure 2, part A, **Supplementary Table 2**)
Genes (165): ABCF1, ACBD5, ACSS2, ADAM9, AKT1, ANXA2, APBB2, APLP2, ASPH, BAG3, BUD13, BZW1, C2CD5, CBX3, CBX5, CCAR2, CCDC6, CD2AP, CDC42BPG, CDK1, CDK2, CHERP, CPSF2, CTR9, CTU2, DDB2, DDX54, DEK, DHX16, DHX34, DKC1, DLG3, DNMBP, DOCK5, DOCK7, EAF2, EDC3, EDC4, EEF1D, EGFR, EIF3B, ESRRA, FCHO2, FGFR3, G3BP1, GBF1, GFPT1, GIT1, GMDS, GPN1, GSK3B, HDAC1, HDAC2, HGS, HIPK2, HMGA1, HMGA2, HNRNPD, HNRNPK, HSPB1, HUWE1, IFRD2, IGF2R, IRS1, JPT1, JUNB, KLC1, KLC3, KLRB1, KTN1, LARP1, LARP7, LEO1, LIMA1, LMNA, MAP1B, MAP4, MCM2, MDC1, MPZL1, MYH9, NCOR2, NDRG1, NHSL1, NMD3, NOLC1, NSUN2, NUCKS1, NUFIP2, OSBP, OSTF1, OTUD4, OXR1, PALLD, PALM2AKAP2, PATJ, PATL1, PCM1, PCNP, PDCD5, PFDN4, PHF6, PI4KB, PKN2, PKP2, PLEC, POLR3E, PPP1R2, PPP4R1, PSIP1, PTK2, PTK6, PWP1, RBM15, RBP1, REPS1, RFC1, RIC8A, RIN1, RIOK1, RNF20, RRP8, SAFB, SCRIB, SGTA, SHC1, SMC4, SND1, SNIP1, SNW1, SP100, SPTBN1, SRPK2, SRPRA, SRRM1, SRRM2, SRSF1, SRSF4, SRSF6, SSH3, SSRP1, STAM2, STK10, STMN1, STX4, SUDS3, TLN1, TMF1, TOP2A, TOP2B, TRA2B, TRIP10, TRIP12, TWF2, TXLNA, UBR4, UFL1, UTP18, VTA1, WAC, WDR44, WDR55, WNK1, XPC, XRN2
